Paper: PMC9508122
Source: Rummagene, which extracts columns of genes from supplementary tables. Genes are given as human symbols even where the study used another organism, and not in the table's order.

Column: 41419_2022_5273_MOESM1_ESM.docx-1-Gene_name
Caption: To date, there have been only a few articles about the role of TIPE**1**  Supplementary Materials
Genes (28): ADSL AKAP12 CHD4 CKAP4 FSCN1 H1-2 H2BC11 HSPH1 ILF2 LARS1 PABPC4 PFAS POTEJ PRMT1 RPS6 SLC3A2 SMC4 TIPE1 TPM2 TRIM28 TUBA4A TUBB TUBB2A TUBB2B TUBB3 TUBB6 UGDH WARS1
